Gene lists read by software from the paper's tables and supplementary files (Rummagene). Names were converted to human gene symbols, whatever the organism studied; row order is not kept.

Genes (10): BAX, BCL2, CDKN1A, DDB2, FDXR, GADD45A, GAPDH, MDM2, STAT5B, XPC
Column: v1.xml-TABLE_2-Gene

Genes (9): BAX, BCL2, CDKN1A, DDB2, FDXR, GADD45A, MDM2, STAT5B, XPC
Column: v1.xml-TABLE_3-Unnamed_0

Paper: PMC5047008
